Gene lists read by software from the paper's tables and supplementary files (Rummagene). Names were converted to human gene symbols, whatever the organism studied; row order is not kept.

Genes (12): ACTN2, ACTC1, CAV3, CRYAB, DES, CALR3, BAG3, ANKRD1, CTNNA3, DSC2, CSRP3, DSG2
Column: jcm-12-03937.pdf-2-HGNC_ID; jcm-12-03937.pdf-2-HGNC_Symbol

Genes (36): LAMP2, LDB3, PKP2, PRDM16, GLA, TTR, TPM1, PLN, TNNT2, NEXN, FHL1, JUP, VCL, LMNA, TNNI3, LAMA4, MYL3, PRKAG2, SCN5A, MYOZ2, MIB1, EMD, JPH2, TTN, MYH6, MYBPC3, TAFAZZIN, TMEM43, DSP, MYL2, TCAP, TNNC1, MYH7, RBM20, FLNC, MYPN
Column: jcm-12-03937.pdf-3-HGNC_ID_HGNC_Symbol

Paper: PMC10299389
